Paper: PMC3050714
Gene lists read by software from the paper's tables and supplementary files (Rummagene). Names were converted to human gene symbols, whatever the organism studied; row order is not kept.

Column: v1.xml-Table_2-Gene
Genes (5): OBI1, KLF12, POU4F1, SPRY2, LMO7
